Paper: PMC9393233
Source: Rummagene, which extracts columns of genes from supplementary tables. Genes are given as human symbols even where the study used another organism, and not in the table's order.

Column: fphar-13-940508.nxml--Sybol
Caption: core proteins were MAPK1, JUN, AKT1, TP53, TNF, RELA, MAPK14, CXCL8, ESR1, and FOS (**Table 2**)  Top 10 core proteins informationMAPK1JUNAKT1TP53TNFRELAMAPK14CXCL8ESR1FOS
Genes (10): AKT1, CXCL8, ESR1, FOS, JUN, MAPK1, MAPK14, RELA, TNF, TP53
